Paper: PMC6296566
Source: Rummagene, which extracts columns of genes from supplementary tables. Genes are given as human symbols even where the study used another organism, and not in the table's order.

Column: main.nxml--Isolates
Caption: were then numbered numerically from K1 to K11 for further studies. UTI patient’s data (**Table 1**)  Isolates with their isolation historyK1K2K3K4K5K6K7K8K9K10K11
Genes (7): KRT1, KRT10, KRT3, KRT4, KRT5, KRT7, KRT9
